Paper: PMC5634651
Source: Rummagene, which extracts columns of genes from supplementary tables. Genes are given as human symbols even where the study used another organism, and not in the table's order.

Column: pone.0186149.s003.doc-0-Table_S2_Gene_subset_RPL-234
Caption: **S2 Table**  Gene subset RSA-234.(DOC)  Click here for additional data file
Genes (230): ACE ACHE ACVR1 ADA ADAMTS1 ADCYAP1 AGT AGTR1 AKT1 ALOX15 ALPP AMHR2 AMN ANTXR2 ANXA5 APOE AQP9 AR AREG ARNT BAX BCL2 BMP2 BMP4 BMP7 BMP8A BOK BSG BTC BTF3 C3 C5AR1 CALCA CASP10 CASP12 CASP3 CASP6 CASP8 CASP9 CBS CD44 CD46 CD55 CDH1 CDH11 CDKN1C CDKN2B CGB5 CGB8 CLDN4 COL6A3 CPB2 CR1 CSF1 CTLA4 CTNNA3 CXCL8 CYP19A1 CYP2D6 EGFR EOMES EPAS1 ERBB4 EREG ESR1 ESR2 F13A1 F2 F5 FAS FGA FGF9 FGFR2 FGG FKBP4 FLT1 FOXA2 FOXD1 FOXP3 FZD4 GDF15 GHR GPC1 GPX3 GRP GSTP1 GSTT1 HDC HLA-C HLA-DQB1 HLA-DRB1 HLA-DRB5 HLA-E HLA-G HMX3 HOXA10 HOXA11 HRH1 HRH2 ICAM1 IDO1 IDO2 IFNA1 IFNG IFNGR1 IFNW1 IFT54 IGF1 IGFBP1 IHH IL10 IL11 IL11RA IL12B IL15 IL17RB IL18 IL1A IL1R2 IL1RN IL2 IL25 IL2RA IL33 IL4 IL6 IL6R IL6ST INHBA IRF1 ITGA5 ITGB3 JAK2 KDR KIR2DL1 KIR2DL3 KIR2DS1 KLF9 LEFTY2 LEP LIF LIFR LPAR3 MCAM MCL1 MICA MIF MMP10 MMP12 MMP19 MMP2 MMP26 MMP9 MSX1 MTHFR MTR MUC1 NCOA1 NCOA2 NDP NOS3 NR2F2 NR3C1 PAEP PCYT1A PER1 PGR PLA2G4A PPARG PRL PRLR PROCR PROKR1 PROKR2 PROZ PTEN PTGFR PTGIS PTGS1 PTGS2 PTPN11 PTX3 PZP RGS2 RHOB RPS6KA3 S1PR3 SDC2 SELL SERPINB2 SERPINC1 SERPINE1 SLC13A1 SLC2A1 SLCO2A1 SMAD2 SMAD4 SNED1 SPP1 SRC STAT3 STAT5B SYCP3 TEK TFPI TGFB1 TGFBR1 THBD TIMP1 TIMP2 TIMP3 TIMP4 TLR3 TNC TNF TNFSF15 TNFSF8 TP53 TRB TRO TYMP TYROBP ULBP1 VCAM1 VEGFA WNT4 WNT5A WNT6 WNT7A ZEB1
